Paper: PMC4373602
Gene lists read by software from the paper's tables and supplementary files (Rummagene). Names were converted to human gene symbols, whatever the organism studied; row order is not kept.

Column: v1.xml-Table_1-Transcript_s_associatedwithgenotypes_atthe_sentinellipid_SNP_inhuman_livers
Genes (24): UBE2L3, VKORC1, CEP250, NYNRIN, MMAB, ST3GAL4, RHCE, TBKBP1, LIPG, LILRA3, IFT172, FRK, NFATC3, PGAP3, FADS1, SLC39A8, ANGPTL4, APOC4, SPTY2D1, ALDH1A2, PLTP, ANGPTL3, CELSR2, CKMT1A
